Gene lists read by software from the paper's tables and supplementary files (Rummagene). Names were converted to human gene symbols, whatever the organism studied; row order is not kept.

Genes (256): ABCF1, ABLIM1, ACIN1, ACYP1, AGO2, AKAP8, AKR1C3, ALPI, ANKFY1, AP1B1, AP1G1, AP1M1, AP1S1, AP1S2, AP2A1, AP2A2, AP2B1, AP2M1, ARF1, ATP5F1A, ATXN2, ATXN2L, BCLAF1, BICC1, BTBD10, C1QBP, CAPRIN1, CAPZA1, CCT4, CCT5, CHAF1B, CLINT1, CLTC, COPA, CREBBP, CSDE1, CUL3, CUX1, DBT, DDX1, DDX17, DDX18, DDX21, DDX3X, DDX46, DDX5, DDX6, DHX15, DHX30, DHX36, DHX9, DLAT, EDC4, EEF1A1, EEF2, EIF2AK2, EIF2B5, EIF2S1, EIF4A3, EIF4G1, EIF5B, ELAVL1, EMD, EWSR1, FAU, FBXO30, FLII, FLNA, FMR1, FXR1, FXR2, G3BP1, G3BP2, GNL3, GOLGA3, GRWD1, H1-4, H1-5, HLTF, HMGA1, HNRNPA0, HNRNPA1, HNRNPA2B1, HNRNPA3, HNRNPAB, HNRNPD, HNRNPF, HNRNPH1, HNRNPH2, HNRNPH3, HNRNPK, HNRNPL, HNRNPM, HNRNPR, HNRNPU, HNRNPUL1, HSPA1A, HSPA8, HSPA9, HSPB1, HSPD1, HSPE1-MOB4, IGF2BP1, IGF2BP3, ILF3, IMPDH2, IPO4, IQGAP1, KANK1, KCTD3, KHDRBS1, KPNA2, KPNB1, KRT8, LAMB1, LARP1, LARP4B, LEMD2, LMNA, LMNB1, LMO7, LRRC59, LRRFIP2, LSM12, LUC7L, MATR3, MOV10, MPP7, MRTFA, MRTFB, MYBBP1A, MYH14, MYO1C, NCBP1, NCOA5, NONO, NUCLEOLIN, NUFIP2, NUP107, NUP133, NXF1, PABPC1, PABPC4, PARP1, PARP2, PEX10, PEX6, PIGT, PKM, PLEKHA8, PPP1CB, PPP2R1A, PPP2R2B, PRC1, PRDX1, PRPF40A, PSMC6, PSMD3, PTBP1, PUF60, PURA, RAB34, RACK1, RAI14, RALY, RAN, RANBP2, RBM14, RBM25, REPIN1, RFX7, RPA1, RPL10, RPL14, RPL17, RPL4, RPL5, RPL8, RPLP0, RPN1, RPN2, RPRD2, RPS10, RPS13, RPS14, RPS15A, RPS2, RPS26, RPS27L, RPS3A, RPS5, RPS7, RPS9, RPSA, RTCB, RUNX1, RUVBL1, SAFB, SAFB2, SCRIB, SEC23A, SEC23B, SF3B1, SFPQ, SHKBP1, SKIC2, SLC3A2, SNRPN, SNW1, SPECC1L, SPICE1, SPINK8, SRP14, SRPK2, SRRM2, SRRT, SRSF1, SRSF10, SRSF3, SRSF6, SRSF9, SSBP1, STRIP1, STRN3, STRN4, SURF4, SYNCRIP, TAF15, TFAP2B, TFCP2, TFG, THRAP3, TMPO, TOP2A, TPM1, TPM4, TRA2A, TRA2B, TSLIG3A, TUBA1B, TUBB4A, TUFM, U2AF2, UBA52, UBAP2L, UPF1, USP10, VCP, VIRMA, XRCC5, XRCC6, YBX1, YTHDF2, YWHAQ, YWHAZ, ZNF384
Column: oncotarget-07-68708-s002.xls-Sheet1-Unnamed_1
Caption: identified, only two TFs, AP2βand LSF were found bound to PGC1α-Protein G agarose complex (**Supplementary Table S2**)

Paper: PMC5356584
